Paper: PMC3626856
Gene lists read by software from the paper's tables and supplementary files (Rummagene). Names were converted to human gene symbols, whatever the organism studied; row order is not kept.

Column: 1471-2105-14-89-S3.txt--Name
Caption: used the genes that are highly expressed in each of these cells (Additional file **3**)  Additional file 3: Table S2Marker genes for cells of the immune system  Click here for file
Genes (1326): HLA-DOB NLRC3 MAFF HMGB1 JAML PPP4R3A MCM2 POLE3 C11orf21 QPCT LYSET HCLS1 SCO2 PNOC PLEK HAVCR1 IDS IL12B STK26 EMILIN2 CD96 WDR4 RASGRP4 ICOSLG MBNL1 BLVRA SASH3 TPX2 DSE LRRC8C KBTBD8 ITGAX INHBA PTBP3 TLR8 G2E3 FEZ2 PITPNA SSR1 LRRN3 LIF TAP1 GNAS ADAM12 NFXL1 TRAT1 LY75 IER3 BANP CTLA4 HLA-DPA1 MGAT2 CXCR2 CD1D CSF2 TLR4 GLIPR1 OAS2 AMPD1 CAPG PICALM TREM1 CLC LYN NAGA CCL4 HLA-DRB4 NIN AGO2 NCF2 CYP1B1 ASF1B STX11 SMC4 KIR2DL2 SNX9 G6PD DUSP5 CCDC167 RFTN1 NUSAP1 FGL2 CBX3 TCF19 CD1E ETV6 FCAR CMTM2 LEF1 RNASET2 CD40 CELF2 CD8B DPEP2 GPR171 RAPGEF1 CFLAR KIR3DL1 SPIB ADGRG5 CCNL1 CXCL10 PPP1R2 PRKX SKAP2 CD27 WNT10A NIPBL PABPC1 BTLA BPTF SERBP1 TM2D2 PRG2 KDM5A IFNGR1 LY96 CSGALNACT2 NDE1 TRAF1 ARHGAP9 IL18RAP ALYREF MOB3A RPN1 PTPN4 SNRPA1 DUSP6 OSM TBXAS1 EVI2A FPR2 CEP170 PIK3R5 IFI44L CCL5 ALOX15 SLC16A6 SRC KDM5D AIFM2 FCN1 SOAT1 PRC1 ARHGAP22 BHLHE40 GPR84 BLOC1S4 CYBB CX3CR1 LCP2 PPT1 NIBAN3 MED30 PLXDC2 STIP1 TAF4B SYK ELF1 RUBCNL EED DEF6 HIPK1 CD48 PAK2 CXCL8 PREX1 TREM2 BCL2 IL3RA BIRC3 HAUS1 C9orf72 HIPK2 ACER3 CAMP C1D IL23A P2RX7 CCDC88C DEPDC1 GPR15 TGFA RCBTB2 IL4I1 MED23 TMEFF1 CTSZ CHST7 TLE3 CCL20 MFNG CCR3 PI4K2A BRD2 IFI16 TNFAIP8 SH2D2A STXBP2 IFNG CXCR4 PCLAF CD69 TUT7 CENPK ZNRF2 NUS1 CBL CST7 S100A9 HAUS5 HPSE RACGAP1 STK4 SLCO3A1 KIF2A CD7 JAK1 IFITM1 MCM10 CTSD TMED9 CLEC4E DUT STAP1 NLRP12 FBH1 FCMR CYRIB MRPS10 IRF7 RIOK1 TNFAIP3 DYRK2 KIR2DS5 ELL2 TLR10 IL27RA MELK SLC3A2 SLC11A1 SPATS2 NFE2 IL1B POGLUT1 TM6SF1 ICAM2 MMP12 FSCN1 GIMAP1 IL24 ZEB2 MTF1 CREB5 FAM53C IL9 DEDD2 EDEM2 NUP153 ZBTB1 SH2B3 TRIM59 FERMT3 PRRC2C ARPC5 IGSF6 HAUS6 HBEGF CDA CTBS EIF1 CD38 SLC31A1 ZRSR2 SLC15A4 FMNL1 TNFSF8 SINHCAF FLOT2 PRRG4 LY9 EAF1 SEMA4D PPBP C21orf91 PTPN6 SPRED1 CYBA MMP9 CTSW IFNAR2 STT3A DDOST METTL9 EREG FPR3 OAZ2 GPR65 SRGAP2 IFIT3 TGFBI TXNRD1 PIK3CG CNOT10 UBD TFEC CLEC2B CRTAM RAB30 SIAH2 HNRNPR PA2G4 FCRL3 MRTO4 EIF5 IFIH1 RAB24 SGPP2 MSN GNG2 PDK1 RUNX3 GZMM TDP1 CD3E NIFK PLD1 SH3BP5 SRSF2 BCL2A1 NEK6 CD86 UBE2T LFNG CCR2 KLRC4 WIPF1 STK17B CD3G PTPN1 MLEC ACTR3 MYLIP PROK2 MMP19 CEP128 CASP1 TGOLN2 RAB9A NLRP7 TBX21 BLTP3A INPP4B CCNY IL4R CORO1C POU2AF1 CDT1 MS4A6A INCENP CYLD CPVL INPP5D ZWINT RNF125 SMC2 TSPAN16 UGCG AP2S1 P2RY13 GLIPR2 UBE2J1 ADORA2A SDF2L1 KIR3DS1 SOCS1 ZNF367 ZNF267 RNF34 UBE2S NUF2 ACTR2 MTHFD2 TRIM25 GM2A DNAH3 ADGRE2 SNX20 EXOSC3 CDKN1A AP1S2 LAG3 PTPN7 MEFV ARF6 CDC42SE1 KIAA0930 MTFR2 PLXNC1 UBE2G1 USF3 GZMK IFIT2 CHI3L1 THEMIS2 TNF S1PR4 RALGAPA1 NUMB ATM MX2 MAD2L1 CRLF3 BRIP1 SEC24A OSBPL11 OSTM1 CCND2 TNIP1 SCD5 FYB1 NAMPT MCM6 KLHL6 ST3GAL1 SEC14L1 SOD2 TCF3 CISH NRBF2 EZR CANX SERPINB9 TNFRSF1B STX3 MSC TSEN15 ZCCHC2 NIP7 PRPF40A ITGAM KIF14 IL17F SLC16A3 GRB2 PTTG1 XPO5 PRKCH ACAP1 CD1A TNFRSF4 HCST HMG20B ERO1A GPR68 ANP32A GBP2 MAN1A1 NRP2 LRRFIP1 ARAP1 DNTTIP2 MYO1F MOB1B TOP2A CDC42 DNAJB1 MAPKAP1 NFATC3 PTPN22 NSMAF DYNC1H1 EHD4 COTL1 CCL19 EVL ATP6V1A TBC1D13 ST8SIA4 CHST2 SLC49A4 SCFD1 CDC50A KBTBD2 RELT RASA2 CHST15 APOBEC3A BCL6 PIM1 RIPOR2 PTPRC LRP10 ZBED2 CCL17 NRROS PAPOLA PTEN GBP1 IQGAP1 GMFB IL6 CCL22 DDHD1 CBR3 FLI1 GPR27 KLRD1 CD274 UCP2 RASAL2 SFMBT2 BATF3 SUPT16H DUSP2 KIF2C UHMK1 CCL3 TNFRSF9 CHST11 PIK3CD GNB4 RRAGC CD82 SMCR8 SWAP70 ARL2 CCR5 RARA PPP1R18 MAFB MCM5 REL IL2RB RNF149 ADAM8 VMP1 HSP90AA1 TNFAIP2 SLC7A1 GIMAP2 RASSF3 LTA SLAMF8 PAICS RELB PPM1F CD79B GRINA RASA3 NCF1 CDC5L SLC25A37 GPR132 P2RX5 JUN NUP58 RPIA FNDC3B SLC31A2 EDEM3 INPP5B IDO1 ZNF467 YWHAB CD52 MIS18BP1 HCAR3 GSN CD160 ABHD2 MYH9 IKZF3 RPA3 RBMS1 OAS1 COP1 EIF2S3 GGNBP2 GPR183 TRAM2 SSH2 GNS CXCL3 RASSF5 CBX5 S100A12 CAMK1D PILRA LAT WTAP ENTPD1 ADAM19 CXCR6 ZNF207 PTX3 MSRB1 M6PR ATXN1 ABCC1 TMC8 SNX2 BMP8B BMAL2 SPI1 GPATCH2L ICOS PIP4K2A TIMP2 VCAN SART3 PDIA4 MKI67 DDX21 IL10RA TRAFD1 SP110 KPNB1 TCL1A CYTH4 DOCK10 THRAP3 OGA IL16 WDR1 DEFA4 CSF3R TMEM138 MEF2A PTGDR LYAR SRSF1 PTPRCAP TRPV2 GMIP PDCD1LG2 EPC1 RASGRP2 SQSTM1 EVI2B PRDM1 NDFIP2 KRAS SLC7A11 FLVCR2 ADAM17 YPEL5 RAP1A CLEC5A WNT5A PIAS1 PDXK RGS18 TNFRSF17 KRT23 RGS19 IGF2R EGLN3 FIGNL1 BACH2 EAF2 ALG5 CD300A BUD23 ICAM3 C1QBP USP10 LSP1 ENO1 IFIT1 CRLF2 TIFA CCL24 CCL1 CALHM6 TAP2 STAT1 IRAK2 CMTM8 NR4A3 RBL2 DENR GGTA1 EIF2AK3 MBD4 NKTR TGFB1 MTHFD1L CDC42SE2 ITGB7 MT-ND6 CD84 PHF19 RGL4 BHLHE41 ARHGAP26 MACROH2A1 GNRH1 SLAMF1 GSDME RPS27L RUNX2 GPR174 ATP6V1C1 FDX1 RRM1 TFPI2 CDK6 LDLRAP1 MPEG1 IVNS1ABP KCNJ2 NRP1 SMG1 BLNK TRADD PRSS1 CORO1A DCANP1 DHX36 HDGFL3 IFRD1 SLC44A1 ADA2 DKC1 CD5 ZDHHC18 JAK3 CD3D BCL11A IL7R ASAP1 APBB1IP PLEKHB2 CD1B TRIM69 DGKA IL13RA1 AURKA GPANK1 VPREB3 GLCCI1 KCNK6 MAN2A1 HNRNPC CPO GNLY ZBP1 ZMAT3 SYT11 CD2 KLF10 CXCL9 PLA2G7 SLC2A3 XAF1 BUB3 C5AR1 GRSF1 PRKCQ SEC62 NPL CAB39 GCA VNN2 AKAP13 KLRB1 MBOAT7 CXCR5 TRA FGD3 CR1L HSPA13 ABTB1 MNDA CDKN2D ZC3H15 UBE2F NFAM1 ITPKB FANCD2 LTB4R DAPP1 NR3C1 ACP5 CLIC3 CSK AKNA SYNE2 HMGB2 PIM2 TNFRSF18 APOBEC3F PLCG2 CARD11 MBD6 NUDT21 CD79A CTSL OSBPL10 FGR ARHGAP18 ATP2B1 RNF141 PAX5 IL2RG DNAJC1 S1PR5 NFKBID RYBP CD244 STAB1 FAS TXNDC5 LILRB3 OSBPL8 RALGPS2 BID ASXL1 LZTFL1 TCF7 FCRLA NCF4 RAB37 PDE4B CSNK1G1 ARHGAP25 NSD3 KMT2C TRIM38 TMED7 NUP62 USP3 CDC25B BLK FASLG CCR1 INIP ARRB2 EIF5A AIF1 BIN2 SSH1 CD247 PRICKLE1 ARL4C SET MBP DUSP4 NMI XCL2 RDX HELLS PRDM2 PGD SF1 ZFP36L2 CD164 SPRED2 DENND1B TPP1 NCR3 STK17A RAP2B SRP72 ZNF101 POLR1B RAPGEF6 CCT2 GIMAP7 FPR1 IL17RA NGLY1 CXCL5 LILRB1 TBL1XR1 CHORDC1 RASGRP1 QRSL1 PPHLN1 IFI6 NCOA3 GRAMD1A GMPPB FCGR3B FCGR2A CFP HMMR NAIP GZMB KLF6 SELL TRERF1 ADAP2 CD19 CUL1 BATF DEFA3 SGO2 CD74 RAP2C MIF4GD WDFY1 TFRC HLA-DRB3 AMPD2 GBP5 DDX41 CSF1R PFKFB3 NETO2 IL1RN MCOLN2 HECA H2AZ1 CCR7 MAP4K1 CXCL1 OAS3 CNOT6L BANK1 ANP32E CHST12 TLR2 SLC27A3 CYTIP NOP58 TNFAIP6 MBD2 KIR2DL1 SLC38A6 DHX33 SLC25A16 RHOG MOB1A HSPA6 ELF4 CD1C SLC2A6 GNA15 P2RY8 ITK TGFBR1 ZNF620 YPEL1 PTGS2 RFC4 FCRL5 TSEN34 NMT1 PLAUR KLRC3 NAGK CCNB1 MEGF9 CKLF GTPBP4 LITAF LILRA1 PRAM1 CLEC7A WAS TANK EIF5B APOBEC3G LAPTM5 DDX39A AGPS CAMK4 GPRC5D CD6 RSAD2 CCL8 MPPE1 XCL1 CPNE5 XPO6 CLEC4A CDCA5 RALA JMJD1C TTYH2 FEN1 SLC6A6 UBN1 UBE2C SYTL3 ZFYVE16 STAG2 LIMS1 NFKB1 CLIC2 GNG10 RBM39 LTB BLOC1S6 CREG1 PPIF PXN BTN3A3 SLCO5A1 GZMH SAMHD1 PI3 FRAT2 BTN3A2 SELPLG CHEK1 PTPRE USP18 TALDO1 NOTCH4 TRMT6 PSMD11 FCRL2 MIS18A CENPH ST6GALNAC4 VSIR CD58 SYNRG KIR3DL2 HMOX1 LST1 RAB10 NAV1 PTPRO CAP1 LILRB2 NLRC5 IRF2 ISG20 IL21R MCM7 DIP2A IL6R CSTA CASP8 SLC25A40 IL1A SLC26A11 FCER1A ARHGAP15 NINJ1 SH3GL3 ERN1 RGS1 FYN DDX17 SPDYE1 LCK CLN8 STK38 CDCA2 RRP1B FXYD5 TARDBP MAF NECTIN4 CBLB STK10 MAP3K8 ITGA4 OGFRL1 CCRL2 FCGR2B MTDH TYMS RASSF4 TRAF3IP3 VASP SRRM2 USP16 ZC3H7A DNMT1 FBXO5 GIMAP5 ARPC5L CTSB ADCY7 MAP3K4 RLN3 N4BP2L1 IRAG2 HCK UBXN4 B4GALT3 SLC11A2 KIR2DL4 CKS2 CD83 IL15 CCNB2 CD80 SMNDC1 USO1 LCP1 ITGB2 MANEA H6PD CTSC PARVG SOS1 DTNB GTF2A1 CASP2 VCPKMT KIR2DS2 HLA-A CERT1 EGLN1 SLC2A14 CLEC2D PLD3 IRF1 RNASE6 IL22 MS4A7 SRXN1 CKAP4 JAM3 MMP1 LAMP1 STAT4 YY1 SLC36A4 ASPM FBXO6 CDV3 TLR1 KCTD20 PLPP5 MYBL1 GJB2 CCL13 PHC2 FUS BAZ1A DNAJC3 ACAT2 KYNU IRF4 LEPROTL1 DPYD GZMA UBE2D1 CASP3 UPP1 PTGER2 DCSTAMP GTPBP3 PTP4A2 RIPK2 USP15 CD8A NUB1 TNFRSF13C CD55 H2AX ALOX5 KLRG1 IL19 SSR3 IFI35 RIT1 CYSLTR1 IER5 ITGB8 SGK3 FOXN2 KPNA2 PELI1 FFAR2 SP4 PRF1 ATP13A3 ABL2 TCIRG1 ILF2 FRAT1 SLC28A3 LACTB ATAD2 MARCHF7 STAT5A TET2 RORA SLC15A3 KLRF1 SYNCRIP NT5C3A DPH3 SAMSN1 ZNRF1 SCAF11 ABI1 MMP14 HK3 HERC5 LAT2 MCL1 RPEL1 SP100 HNRNPD YME1L1 CSF1 CD37 RBM17 KDM4B IRF8 TRAM1 ZNF217 TNIP3 NSMCE3 ZP3 NIBAN1 PGK1 GSPT1 PCNA IFI44 NUP214 DOCK8 RRM2 CSF2RA NCK1 PASK GPR18 LPXN RIN3 CYTH1 CXCL11 SNX11 ATG7 SAMD3 PMS1 GLA LRRN4 CSF2RB IL32 DOCK2 CPM IKZF1 NPC1 GNG7 UHRF1 CTSS TIGAR PSMB2 EFTUD2 ACAP2 BCL11B TRA2A DOCK5 MYO1G RALB ALG2 LUC7L2 NRIP3 TRIB1 KCTD12 TMC6 NECTIN2 ANKRD13A RHOH TNFSF13B CD44 GLS UNC93B1 AIM2 P2RY10 MARCKS SLA SMC1A RNASE2 PISD FNBP1 BACH1 CCNA2 NCKAP1L NKG7 EBI3 SUN2 ITGAL MYDGF POFUT4 CDK5RAP2 DCUN1D1 RAC2 FKBP11 LIPK ZC3HAV1 FABP5 MCOLN1 PTAFR RASSF2 FCRL1 CD53 SNAP23 IRF5 BCL2L11 PRMT2 ABTB2 TBL1X KLF12 RNF13 IL36G SERPINB2 TOR3A RASGRP3 HS3ST3B1 TSC22D3 ZAP70 USP1 MX1 AMPD3 EOMES IL2RA SMARCA2 SERPINB7 SLAMF7 NAGPA SLC7A5 RBBP4 MMP25 PMAIP1 RNF24
